Paper: PMC6172280
Source: Rummagene, which extracts columns of genes from supplementary tables. Genes are given as human symbols even where the study used another organism, and not in the table's order.

Column: 41467_2018_6302_MOESM9_ESM.xlsx-Supplementary_Data_7-Gene; 41467_2018_6302_MOESM8_ESM.xlsx-Supplementary_Data_6-Gene
Caption: across 84 non-overlapping 1 Mb regions comprising our 90% credible sets (Supplementary Data 6, **7**)  Supplementary Data 7
Genes (89): AGAP4, ANO7, ARFRP1, ASCL2, ASNS, BLTP3A, BORCS7, C17orf78, C9orf78, CASP8, CFAP44, CFLAR, CHMP2B, COL23A1, CREB3L4, CTBP2, CTSK, DCST2, EBF2, EEFSEC, EHBP1, EIF4B, EMSY, FLACC1, FOXP4, GCHFR, GGCX, GPR160, GRHL1, GRHL3, GSTCD, HAAO, HAUS6, IMPG1, IRX4, ITGA6, KDM6B, KDSR, LDAH, LMTK2, LOXL2, LTAP1, MAP2K1, MBNL1, MCAT, MLPH, MMP7, MPHOSPH6, MYO9B, NCOA4, NKX3-1, NOL10, NUCKS1, PDLIM5, PHC3, PIBF1, PIK3C2B, POLI, PPA2, PPP1R14A, RAB29, RAD51C, RGS17, RMDN3, RWDD1, SACK1H, SESN1, SLC22A3, SLC39A1, SLC41A1, SNRPC, STXBP1, SUPT4H1, TAX1BP1, TLCD3A, TLE4, TM7SF3, TOR1A, TOR1B, TPM3, TRIM8, TUBA1C, UBE2R2, UGP2, UQCC1, USP20, WASHC2C, WTAP, ZBTB38

Column: 41467_2018_6302_MOESM7_ESM.xlsx-Supplementary_Data_5-Gene
Caption: measured in normal and tumor prostate tissues at PrCa risk regions (Methods; Supplementary Table 3)**5**  Supplementary Data 5
Genes (96): ANKRD40, ARFGAP3, AS3MT, ASCL2, AXL, BHLHA15, BMPR1B, BORCS7, C10orf95, C14orf39, C19orf33, C1QL4, CATSPERG, CEACAM21, CFAP44, CHMP2B, COMMD10, COX16, CTBP2, CTSS, DTX4, EBF2, ELOVL2, FOXP4, GBA1, GEMIN4, GGCX, GNB1L, GNLY, GRAMD1C, HDLBP, HIBADH, IGF2R, IGHMBP2, IMPG1, IRX4, ITGA6, KCNQ1, KLK3, KRT18, KRT5, KRT8, LDAH, LILRA3, LIME1, LMTK2, LOXL2, LRRFIP1, MARVELD3, MED20, MLPH, MMP7, MYO6, NCOA4, NDUFA8, NOL10, NT5C2, NUCKS1, PIK3C2B, PM20D1, PNLDC1, PPM1A, PPP1R14A, PTPN11, PXYLP1, RAB14, RAB17, RAB29, RAD23B, RFLNB, RGS17, RSPH4A, RUVBL1, SESN1, SFXN2, SLC22A2, SLC22A3, SLC68A1, SP7, SPINT2, SV2A, SYNJ2BP, TAX1BP1, TBX1, TESMIN, TLCD3A, TMPRSS2, TTLL11, TUBA1B, TUBA1C, USP39, VAMP8, VPS53, ZBTB35, ZGPAT, ZNF652

Column: 41467_2018_6302_MOESM4_ESM.xlsx-Supplementary_Data_3-Gene
Caption: tested 109,170 tissue-specific gene models of expression for association with PrCa status and observed 89**2**  Supplementary Data 2
Genes (176): ACAT2, ACTR1A, ADAM15, AGAP4, AGAP6, ANO7, ANXA9, ARFGAP3, ARFRP1, ARL3, ARNT, ASCL2, ASNS, ATP6V1C2, BAIAP2L1, BHLHA15, BLTP3A, BMPR1B, BORCS7, BRI3, C10orf95, C17orf78, C9orf78, CASP8, CEACAM21, CERS2, CFAP44, CFLAR, CHMP2B, CNTROB, COL23A1, CREB3L4, CTBP2, CTSK, CTSS, DCST2, DIS3L, DMAC2, DNAJC5, EBF2, EEFSEC, EHBP1, EIF4B, EMSY, ENSA, FLACC1, FLAD1, FOXP4, GATAD2B, GBF1, GCHFR, GEMIN4, GGCX, GLOD4, GMEB2, GPR160, GRHL1, GRHL3, GSTCD, HAAO, HAUS6, HAX1, HIBADH, IGF2R, IMPG1, IRX4, ITGA6, KCNN3, KDM6B, KDSR, KRT8, LDAH, LIME1, LMTK2, LOXL2, LPA, LRATD2, LTAP1, LTO1, MAP2K1, MBNL1, MCAT, MDH1, MDM4, METAP1D, MLPH, MMP7, MPHOSPH6, MRM3, MYO9B, NCOA4, NKX3-1, NOL10, NUCKS1, OTX1, OXER1, PASK, PBXIP1, PDK1, PDLIM5, PHC3, PIBF1, PIK3C2B, PM20D1, PNLDC1, POLI, PPA2, PPP1R14A, PRKCI, R3HCC1, RAB29, RAB7A, RFLNB, RGS17, RHEBL1, RMDN3, RPN1, RTEL1, RUVBL1, RWDD1, SACK1H, SEC61A1, SEC62, SESN1, SFXN2, SIDT1, SLC22A1, SLC22A2, SLC22A3, SLC26A9, SLC2A4RG, SLC39A1, SLC41A1, SLC68A1, SNRPC, SPICE1, SPINT2, STMN3, STXBP1, SUFU, SUPT4H1, SYNRG, TAX1BP1, TBC1D3, TCP1, TECPR1, TLCD3A, TLE4, TM7SF3, TMEM150A, TMEM17, TOR1A, TOR1B, TPCN2, TPD52L2, TPM3, TRIM8, TSPO, TTLL12, TUBA1B, TUBA1C, UGP2, UQCC1, USP20, USP39, VAMP5, VAMP8, VPS53, WASHC2C, WDPCP, WTAP, ZBTB38, ZBTB7B, ZGPAT, ZNF571, ZUP1

Column: 41467_2018_6302_MOESM5_ESM.xlsx-Supplementary_Data_3-Unnamed_0; 41467_2018_6302_MOESM6_ESM.xlsx-Supplementary_Data_4-Gene
Caption: 2; Methods. We found this result was stable to increasing region sizes (Supplementary Data **3**)  Supplementary Data 3
Genes (8): GRHL3, KDSR, POLI, SACK1H, STXBP1, TLE4, TM7SF3, UQCC1
